Source: Rummagene, which extracts columns of genes from supplementary tables. Genes are given as human symbols even where the study used another organism, and not in the table's order.

Genes (6): ACTB, HPRT1, SDHA, GAPDH, YWHAZ, TBP
Column: 1471-213X-5-27.nxml--Assay_1; 1471-213X-5-27.nxml--Assay_2; 1471-213X-5-27.nxml--Assay_3; 1471-213X-5-27.nxml--Combined; 1471-213X-5-27.nxml--Symbol
Caption: different functional classes to reduce the chance that the genes might be co-regulated (Table **3**)  Functions of the selected reference genesACTBGAPDHistone H2ATBPHPRT1SDHAYWHAZ18S rRNA

Paper: PMC1315359
